Paper: PMC4726488
Gene lists read by software from the paper's tables and supplementary files (Rummagene). Names were converted to human gene symbols, whatever the organism studied; row order is not kept.

Column: pone.0147129.s003.docx-0-1
Caption: associated with increased risk for either PD [18, 19] or RLS [8, 9, 20] (**S2 Table**)  Single nucleotide polymorphisms (SNPs) used in metabogenomics analysis.(DOCX)  Click here for additional data file
Genes (20): ACMSD BST1 BTBD9 DGKQ FGF20 GAK GPNMB HLA-DRA ITGA8 LRRK2 MAPT MEIS1 PTPRD RIT2 SCARB2 SNCA STBD1 STK39 STX1B SYT11
